Paper: PMC13284180
Gene lists read by software from the paper's tables and supplementary files (Rummagene). Names were converted to human gene symbols, whatever the organism studied; row order is not kept.

Column: 43856_2026_1591_MOESM8_ESM.xlsx-Data_for_Figure_3-Data_for_Figure_3_Differential_expression_results_of_CXCL5_versus_CXCL5_fibroblast_cells_in_UC; 43856_2026_1591_MOESM8_ESM.xlsx-Data_for_Figure_3-Data_for_Figure_3_Differential_expression_results_of_CXCL5_versus_CXCL5_fibroblast_cells_in_UC
Genes (454): A2M, ABCA8, ABI3BP, ABL2, ABRACL, ACP5, ACSL1, ACSL4, ACVRL1, ADAM12, ADAM28, ADAMDEC1, ADAMTS1, ADAMTS12, ADAMTS2, ADGRL3, ADH1B, ADIRF, AHNAK, AKAP12, AKR1B1, ALDH2, ANGPTL2, ANKRD28, AP2B1, APLP2, APOC1, AREG, ARID5B, ATP5ME, BAG3, BATF3, BCLAF1, BGN, BID, BMP1, BMP4, BMP5, BPGM, BTG2, C12orf75, C1orf198, C1orf21, CA12, CAT, CAV1, CAVIN3, CCDC68, CCDC71L, CCDC80, CCL13, CCL8, CCN2, CCN4, CCNL1, CD82, CD9, CDKN1A, CEMIP, CFAP20, CFD, CFH, CHCHD10, CHI3L1, CHI3L2, CHN1, CHORDC1, CHST15, CKS2, CLK1, CLU, COL12A1, COL14A1, COL15A1, COL1A1, COL1A2, COL3A1, COL5A2, COL5A3, COL6A3, COL7A1, COL8A1, COLEC12, COTL1, COXFA4L3, CP, CPXM1, CRYBG3, CSF1, CSF3, CSRNP1, CTDSP1, CTHRC1, CTSB, CTSF, CTSH, CTSK, CXCL1, CXCL12, CXCL14, CXCL16, CXCL2, CXCL3, CXCL5, CXCL6, CXCL8, CXCR4, CYBA, DACH1, DCBLD1, DCN, DCUN1D5, DDHD1, DDIT3, DIAPH2, DMKN, DNAJA1, DNAJB1, DNAJB4, DSE, DYNC1I2, ECE1, EDIL3, EDNRB, EGFL6, EGR1, EIF4EBP1, ELL2, EML1, ENHO, ENO1, EPB41L2, EPHX1, EPS8, EXOSC5, FABP5, FADS1, FAM20A, FAM20C, FAP, FDCSP, FGF7, FGFR4, FIBIN, FIP1L1, FKBP11, FKBP5, FOS, FOSB, FOXF2, FRZB, FTH1, FTL, FXYD1, FXYD6, FZD1, G0S2, GADD45B, GADD45G, GAPDH, GAS1, GATAD1, GBP2, GK, GLG1, GLIPR1, GLIS3, GLRX, GMFG, GOLT1B, GPC6, GPX1, GPX3, GPX7, GRAMD1A, GREM1, GSN, GSTO1, GUCY1A1, GULP1, H4C3, HAAO, HAPLN1, HES1, HEXIM1, HGF, HIC1, HIF1A, HLA-E, HNRNPL, HNRNPUL1, HOXA10, HSD11B1, HSD17B11, HSPA1A, HSPA1B, HYI, IDS, IER2, IFRD1, IGFBP3, IGFBP4, IGFBP5, IL11, IL13RA2, IL6, IL7R, INHBA, INTS6, IRF1, IRF8, IRF9, ISG20, ITGA1, ITGA2, ITGA5, JUN, JUNB, KANK2, KANSL1, KDM5B, KDM6B, KIFC3, KITLG, KLF10, KLF2, KLF4, KLHL5, KREMEN1, KRT8, LAMA4, LBH, LGALS1, LMCD1, LRP1, LSP1, LTBP3, LTBP4, LUM, LXN, MAFF, MAPK10, MASP1, MATN2, METRNL, MFAP4, MGLL, MGP, MGST1, MICAL2, MKNK2, MME, MMP1, MMP3, MSANTD3, MT-ATP8, MT1E, MT1M, MT1X, MT2A, MYADM, MYC, MYLIP, MYO10, MZB1, NACA2, NEGR1, NEU1, NFIA, NFIB, NFIX, NHERF2, NID2, NKX2-3, NMT1, NNMT, NOLC1, NOP53, NOVA1, NPTN, NR2F2, NRP2, NSG1, NT5DC2, NUDT4, NUMA1, OAF, ODC1, OSBPL1A, PAPSS2, PCDH7, PCF11, PDCD7, PDE4B, PDE4DIP, PDE5A, PDGFD, PDK4, PDLIM4, PDPN, PEAK1, PHLDB1, PITX1, PKDCC, PLAC9, PLAGL1, PLAU, PLBD1, PLEKHA4, PLEKHH2, PLPP3, PLTP, PODNL1, PPP1R10, PPP1R14A, PPP1R15A, PPP1R15B, PROCR, PROS1, PRPF6, PRPS2, PRRX1, PRRX2, PRSS23, PSD3, PTCH1, PTEN, PTGER2, PTGER4, PTGFR, PTGS1, PTN, RAB13, RAB27A, RAB31, RACK1, RAI14, RAMP1, RARRES1, RARRES2, RBMS3, RBP1, RCAN1, RCAN2, RCN3, RCSD1, REV3L, RGCC, RGS3, RHOQ, RPS17, RUFY3, S100A3, S100A6, SAT1, SCARA5, SCPEP1, SEC11C, SELENBP1, SELENOM, SELENOP, SELENOW, SEMA4A, SERPINE1, SERTAD1, SFRP1, SGCE, SGIP1, SH3PXD2B, SKI, SLC16A3, SLC2A3, SLC2A6, SLC39A14, SLC66A3, SLITRK6, SMAD5, SMOX, SNX10, SOD2, SOX6, SPARCL1, SPECC1, SPHK1, SPRY1, SPTBN1, SSBP3, SSPN, STC1, STEAP1, STEAP2, STMN2, SULF2, SUSD6, TAF13, TAF7, TAGLN, TBC1D2B, TBX2, TCF21, TCF4, TCIM, TDO2, TFRC, TGFBR2, THBS2, TIMP1, TLE4, TLE5, TMED4, TMEM119, TMEM132A, TMEM158, TMSB4X, TMT1A, TNC, TNFAIP6, TNFAIP8, TNFRSF11B, TNFRSF12A, TNS2, TNXB, TOB1, TOB2, TPM2, TPST1, TRA2B, TSHZ2, TSPAN11, TSPAN5, TTYH3, TWIST1, TWIST2, TXNIP, UBE2S, UBTF, UCHL3, UPP1, UQCC2, VAMP2, VGLL3, VWA5A, WIPI1, WNT2, WNT5A, XPO1, YME1L1, ZC3HAV1, ZDHHC9, ZEB2, ZFP36, ZFTRAF1, ZFYVE16, ZNF106

Column: 43856_2026_1591_MOESM8_ESM.xlsx-Data_for_Supplementary_Figure_6-Data_for_Supplementary_Figure_6_Differentially_expressed_genes_of_PTGR1-positive_early_colonocytes_in_ulcerative_colitis; 43856_2026_1591_MOESM8_ESM.xlsx-Data_for_Supplementary_Figure_6-Data_for_Supplementary_Figure_6_Differentially_expressed_genes_of_PTGR1-positive_early_colonocytes_in_ulcerative_colitis
Genes (2235): A1CF, AAGAB, AAR2, ABCA5, ABCB7, ABCC3, ABCD4, ABHD12, ABHD17B, ABR, ABRACL, ABRAXAS2, ACAA2, ACADM, ACADS, ACADSB, ACAT2, ACBD5, ACBD6, ACLY, ACO2, ACOT13, ACP2, ACSL3, ACSM3, ACTB, ACTG1, ACTL6A, ACTR10, ACTR6, ACVR2A, ADAM15, ADAP1, ADAR, ADCK5, ADGRE5, ADH1C, ADH5, ADH6, ADI1, ADISSP, ADM, ADTRP, AFF4, AFG3L2, AGPAT5, AGPS, AGR2, AHCTF1, AHI1, AHNAK, AIFM1, AIMP2, AIP, AK2, AK4, AK6, AKAP13, AKAP19, AKIRIN1, AKR1B10, AKR1C3, AKR7A2, AKR7A3, AKT1S1, ALAS1, ALDH16A1, ALDH1A1, ALDH2, ALDH5A1, ALDH6A1, ALDH9A1, ALG1, ALG12, ALG5, ALG8, ALKBH2, ALKBH5, AMD1, AMMECR1L, AMN, ANK3, ANKLE2, ANKRD11, ANKRD12, ANKRD13A, ANKRD22, ANKRD36C, ANKRD37, ANKRD40CL, ANO10, ANO9, ANP32A, ANXA2, AOC1, AP1M2, AP2A2, AP2M1, AP3B1, AP3S1, AP3S2, AP5Z1, APIP, APOBR, APOO, APOOL, APTX, AQP1, ARAP2, ARF4, ARFGEF3, ARFIP2, ARFRP1, ARG2, ARGLU1, ARHGAP1, ARHGAP27, ARHGAP32, ARHGAP4, ARHGEF1, ARHGEF10L, ARHGEF11, ARHGEF2, ARHGEF38, ARID1B, ARID5B, ARIH2, ARL16, ARL2BP, ARL6IP1, ARL6IP5, ARL6IP6, ARLN, ARMC1, ARMCX6, ARPC1A, ARPC1B, ARPC3, ARPC4, ARPC5, ARPIN, ARV1, ASB8, ASCC3, ASH2L, ASS1, ASXL1, ASXL2, ATAD1, ATAD3B, ATF4, ATF5, ATF6, ATG12, ATG3, ATIC, ATM, ATP13A1, ATP23, ATP2A3, ATP2C2, ATP5F1A, ATP5F1B, ATP5F1C, ATP5MC1, ATP5MC2, ATP5MC3, ATP5MF, ATP5MG, ATP5MJ, ATP5MK, ATP5PB, ATP5PD, ATP5PF, ATP5PO, ATP6AP1, ATP6AP2, ATP6V0A1, ATP6V0B, ATP6V0D1, ATP6V0E1, ATP6V1A, ATP6V1D, ATP6V1H, ATPAF1, ATRAID, AUH, AUTS2, AXDND1, B4GALT1, B4GALT4, BABAM1, BABAM2, BAHD1, BAIAP2, BANP, BARX2, BBC3, BBLN, BCAS2, BCKDHB, BCKDK, BCL2L15, BCL7A, BDP1, BET1L, BEX3, BFAR, BKGD, BLOC1S6, BLZF1, BNIP2, BNIP3L, BNIP5, BORCS6, BORCS7, BRD10, BRD2, BRD9, BRI3, BRK1, BRMS1, BSDC1, BSPRY, BTBD10, BTBD3, BTF3, BTG3, BTN3A2, BUB3, BUD23, C14orf119, C15orf61, C18orf32, C19orf12, C19orf25, C1D, C1GALT1C1, C1QBP, C1orf21, C1orf210, C1orf35, C1orf53, C2orf69, C3orf38, C5orf63, C6orf120, C6orf132, C6orf62, C6orf89, C8orf82, C9orf152, CAAP1, CACFD1, CALCOCO1, CALM1, CALU, CAMK1D, CAMK2D, CAMK2N1, CANX, CAP1, CAPN1, CAPN2, CAPZA2, CARM1, CASD1, CASP1, CASP6, CASP8, CAT, CBR1, CBX1, CBY1, CC2D1A, CCDC125, CCDC14, CCDC32, CCDC43, CCDC47, CCDC88B, CCDC91, CCDC93, CCDC97, CCN1, CCND2, CCND3, CCNDBP1, CCNG1, CCNL1, CCNL2, CCNT2, CCNY, CCNYL1, CCT4, CCT7, CD24, CD63, CD9, CD99, CDC123, CDC16, CDC37, CDC42BPA, CDCA7, CDHR5, CDK10, CDK11A, CDK12, CDK5RAP3, CDKN2B, CDS1, CDX2, CEBPB, CEBPD, CENPB, CEP170B, CEP192, CEP20, CERS2, CERT1, CETN2, CFAP36, CFD, CFLAR, CHCHD7, CHD1L, CHD6, CHD8, CHD9, CHFR, CHMP2B, CHMP5, CHMP6, CHMP7, CHP2, CHPT1, CHRAC1, CHTF8, CIAO2A, CIAO2B, CIAPIN1, CILK1, CISD1, CITED2, CKB, CKMT1A, CLASP1, CLASRP, CLCN2, CLIC1, CLIC5, CLK1, CLK3, CLNS1A, CLPP, CLPTM1L, CLRN3, CLSTN1, CLTA, CLUH, CLYBL, CMAS, CMBL, CMTM4, CMTM6, CMTM8, CMTR2, CNBP, CNDP2, CNIH1, CNIH4, CNKSR1, CNN3, CNOT2, CNOT7, CNPY2, CNST, CNTN3, COA3, COA4, COA5, COG1, COG7, COG8, COIL, COL17A1, COLGALT1, COMMD3, COMMD7, COMMD8, COMMD9, COPB2, COPG1, COPS4, COPS7A, COPS9, COQ5, COQ7, COQ9, COX11, COX14, COX15, COX4I1, COX5A, COX6A1, COX6C, COX7A2, COX7A2L, COX7C, COXFA4, COXFA4L3, CPEB4, CPSF2, CPTP, CRACR2B, CRBN, CREB3L1, CREB3L4, CREBZF, CREG1, CRYZ, CSDE1, CSKMT, CSNK2A1, CSNK2B, CTBS, CTDSPL, CTNND1, CTSA, CTSS, CTSZ, CUEDC2, CUL3, CUL4B, CUL5, CWC22, CWC25, CWH43, CXADR, CXXC5, CXorf38, CYB561A3, CYB5A, CYFIP2, CYLD, CYP27A1, CYP3A5, D2HGDH, DAD1, DAG1, DALRD3, DBF4, DBI, DBT, DCTN2, DCTN3, DCTN6, DDA1, DDIT3, DDIT4, DDOST, DDX10, DDX17, DDX21, DDX23, DDX39A, DDX39B, DDX3X, DDX42, DDX46, DDX52, DDX56, DECR1, DECR2, DENND1B, DENND2B, DENR, DERA, DERL1, DERL2, DFFA, DGCR2, DGCR8, DGKQ, DGKZ, DGLUCY, DGUOK, DHCR24, DHDDS, DHPS, DHRS11, DHRS4L2, DHRS7B, DHRSX, DHX29, DHX38, DIAPH2, DIDO1, DIP2A, DLD, DLG3, DLGAP4, DMAC1, DMAC2, DMTN, DMXL2, DNAAF2, DNAJA3, DNAJB1, DNAJB14, DNAJC10, DNAJC11, DNAJC15, DNAJC16, DNAJC2, DNAJC27, DNMBP, DNTTIP2, DOK4, DPCD, DPM1, DPM3, DPP3, DPP4, DRAM2, DRG1, DST, DSTN, DTX2, DTX4, DTYMK, DUSP11, DUSP2, DUSP5, DVL3, DYNC1H1, DYNC2I1, DYNLT3, DYRK1A, DYRK2, DYRK4, EAPP, EBAG9, ECH1, ECHS1, ECI2, ECPAS, ECSIT, EDEM2, EDN1, EDN3, EEF1A1, EEF1B2, EEIG1, EFL1, EFNA4, EFR3A, EGLN1, EGLN3, EHD1, EHMT1, EHMT2, EI24, EID1, EIF1AY, EIF2AK2, EIF2B4, EIF2D, EIF3E, EIF3F, EIF3H, EIF3I, EIF3K, EIF3L, EIF3M, EIF4A1, EIF4E, EIF4E2, ELF1, ELF3, ELL2, ELOC, ELOVL1, EMC2, EMC3, EMC4, EMC7, EMD, EML4, ENAH, ENDOD1, ENDOV, ENGASE, ENTPD4, EP300, EPAS1, EPB41L2, EPB41L4B, EPB41L5, EPHB3, EPPK1, EPRS1, EPS8L2, EPSTI1, ERBIN, ERC1, ERGIC1, ERGIC2, ERH, ERICH1, ERN2, ERO1A, ERP44, ESD, ESF1, ESYT1, ESYT2, ETHE1, ETNK1, EVI5, EVPL, EWSR1, EXOC5, EXOC7, EXT1, F2RL1, FAAP20, FABP1, FABP2, FAHD2A, FAM111A, FAM114A1, FAM135A, FAM162A, FAM171A1, FAM174A, FAM221A, FAM222B, FAM3C, FAM50A, FAM53C, FAM76A, FAM8A1, FARSA, FAS, FASN, FAT1, FBP1, FBRS, FBRSL1, FBXL12, FBXL15, FBXL20, FBXL6, FBXO3, FBXO31, FBXO33, FBXO34, FBXO8, FBXW2, FBXW4, FBXW7, FDX1, FEM1C, FERMT1, FGFR1OP2, FGFR2, FGFR3, FH, FKBP14, FKBP1A, FKBP3, FKBP9, FLOT2, FNBP1, FNBP4, FNIP1, FNIP2, FNTA, FOSL2, FOXA3, FOXP4, FRG1, FTH1, FTL, FUCA1, FUNDC2, FUS, FUT4, FUT6, FXYD3, FYTTD1, FZD6, G3BP2, GABARAPL2, GABPA, GADD45B, GADD45G, GADD45GIP1, GALC, GALNT1, GALNT10, GALNT3, GALT, GAN, GAPDH, GAS2L1, GAS6, GATB, GATC, GATD1, GBP3, GCHFR, GCLC, GCNT1, GDE1, GDI2, GEMIN6, GGCT, GGH, GHITM, GID8, GIGYF2, GLB1, GLCE, GLE1, GLOD4, GLRX, GLRX3, GLRX5, GLS, GLT8D1, GLTP, GLUD1, GLUL, GMCL1, GMEB1, GMPR2, GMPS, GNAQ, GNB1, GNG12, GNG5, GNL1, GNL2, GNPTAB, GNS, GOLM1, GOLPH3L, GON4L, GOSR1, GOT1, GPALPP1, GPN1, GPR15LG, GPR160, GPRC5C, GRAMD4, GRHPR, GRIPAP1, GRK2, GRSF1, GRTP1, GSDMD, GSE1, GSK3A, GSTM4, GSTZ1, GTF2A1, GTF2A2, GTF2H5, GTF3A, GTF3C1, GTF3C6, GTPBP8, GUCY2C, H1-0, H1-10, H1-2, H2AC6, H2AX, H2BC5, H3-3A, H4C3, HACD2, HACD3, HAGH, HAX1, HBP1, HCCS, HCFC1, HDAC10, HDHD5, HEATR5A, HEBP1, HEBP2, HELZ, HELZ2, HEMK1, HEPH, HERC2, HERC4, HES1, HES2, HES4, HES6, HEXA, HEXB, HEXIM1, HGS, HIBCH, HIF1AN, HIGD1A, HIGD2A, HIKESHI, HINT1, HIPK2, HLA-B, HM13, HMBOX1, HMGCL, HMGCR, HNF1B, HNF4G, HNRNPF, HNRNPH2, HNRNPM, HNRNPU, HOOK2, HOXA10, HOXB5, HOXB9, HP1BP3, HPF1, HPGD, HPS4, HRH1, HSCB, HSD17B11, HSD17B4, HSDL2, HSP90AB1, HSPA1B, HSPA2, HSPB1, HTATIP2, HYCC2, ICAM3, ICE2, ID4, IDE, IDH3A, IDS, IER2, IER3IP1, IER5, IER5L, IFT74, IGBP1, IGFBP2, IGFBP4, IHH, IK, IKZF5, IL17RE, IL18, IL2RG, IL32, IL6R, ILF3, IMMT, IMPA2, INF2, ING1, ING5, INO80C, INO80D, INPP1, INSIG2, INTS10, INTS15, INTS6, INTS8, IPMK, IPO5, IPO8, IQCB1, IQCE, IQCK, IQGAP2, IREB2, IRF1, IRF3, ISCA2, ITFG1, ITFG2, ITGB1, ITGB5, ITM2B, ITPR3, ITPRID2, IVNS1ABP, IWS1, JAGN1, JARID2, JDP2, JMJD1C, JOSD1, JUN, KALRN, KCNJ2, KCNK1, KCNK6, KCNN4, KCNQ1, KCTD10, KCTD9, KDELR1, KDELR2, KDM4B, KDM5A, KDM5B, KHDC4, KHDRBS1, KIAA1191, KIAA1671, KIDINS220, KIF13B, KIF5B, KIFC2, KIN, KITLG, KLC4, KLF13, KLF2, KLF5, KLHL12, KLHL36, KMT2A, KMT2B, KNOP1, KPNA2, KPNA3, KPNB1, KRAS, KRCC1, KYAT3, LAMP2, LAMTOR5, LANCL1, LAPTM4A, LAPTM4B, LATS1, LBR, LCLAT1, LCMT1, LDHA, LEMD3, LENG8, LENG9, LEPROT, LFNG, LGALS3, LGALS4, LGMN, LIAT1, LIMA1, LIMK2, LIMS1, LITAF, LLPH, LMBRD1, LMO4, LNPEP, LNPK, LNX1, LPCAT3, LRBA, LRG1, LRIG1, LRIG2, LRP5, LRRC1, LRRC19, LRRC58, LRRC75A, LRRFIP2, LSM12, LSM2, LSM3, LSM8, LTA4H, LTAP1, LTBP4, LTN1, LUC7L, LUC7L2, LUC7L3, LURAP1L, LXN, LYN, LYPLA1, LYSET, LZIC, MACF1, MACIR, MACO1, MAFF, MAGEF1, MAGI1, MAGT1, MAIP1, MAL2, MAMDC4, MAML2, MAML3, MAN2B2, MAN2C1, MAOA, MAP1LC3A, MAP2K6, MAP3K11, MAP4K5, MAPK1IP1L, MAPK6, MAPK9, MAPKAPK5, MARCKS, MAST2, MAST4, MAT2A, MAU2, MBNL2, MBOAT7, MCL1, MCM3AP, MCMBP, MCTP2, MCTS1, MCUR1, MDH1, MDH2, MDK, MDM4, MECR, MED15, MED16, MED19, MED29, MED30, MED6, MED8, MEF2D, MEP1A, MEPCE, MESD, MESP1, MEST, METTL3, METTL9, MEX3C, MEX3D, MFAP1, MFHAS1, MFSD1, MFSD2A, MGAT2, MGME1, MGST1, MGST2, MGST3, MIB2, MICAL2, MICALL2, MICOS10, MICU2, MIER3, MIF4GD, MIPEP, MIS18BP1, MKRN2, MLEC, MLF1, MLH3, MLLT6, MLST8, MMADHC, MMD, MMGT1, MMP24OS, MMP28, MMUT, MNT, MOB1A, MOB4, MOCS2, MOGAT3, MON2, MORC3, MORN2, MOSPD3, MPC1, MPC2, MPHOSPH8, MPI, MPND, MPP7, MRPL1, MRPL11, MRPL13, MRPL15, MRPL17, MRPL19, MRPL22, MRPL24, MRPL27, MRPL3, MRPL34, MRPL35, MRPL37, MRPL39, MRPL47, MRPL49, MRPL50, MRPL58, MRPL9, MRPS10, MRPS14, MRPS16, MRPS18B, MRPS22, MRPS28, MRPS30, MRPS33, MRPS35, MRPS9, MRTO4, MS4A12, MS4A8, MSL1, MSRB2, MT1H, MT2A, MTA1, MTAP, MTARC1, MTCH2, MTF2, MTFR1L, MTIF2, MTIF3, MTLN, MTM1, MTPN, MTRES1, MTX1, MTX2, MUC12, MUC4, MUC5B, MUS81, MVP, MYADM, MYB, MYCBP2, MYDGF, MYL12B, MYL5, MYO6, MYO7B, MYO9A, MYO9B, MYORG, MZT1, N4BP2L2, NAA20, NAAA, NAALADL2, NABP1, NACA, NADK, NADSYN1, NAF1, NANS, NARF, NARS1, NAT10, NAT9, NBDY, NBEAL1, NBEAL2, NCBP3, NCK1, NCK2, NDEL1, NDFIP1, NDRG1, NDUFA10, NDUFA12, NDUFA6, NDUFA7, NDUFA8, NDUFA9, NDUFAB1, NDUFB5, NDUFB6, NDUFB8, NDUFC2, NDUFS3, NDUFS4, NDUFV2, NEDD4L, NEDD8, NEK8, NELFB, NET1, NEU1, NFATC2IP, NFE2L1, NFKB2, NFKBIB, NFKBIZ, NFS1, NFU1, NFYC, NGLY1, NHSL1, NIP7, NIPA2, NIPAL1, NIPSNAP2, NIPSNAP3A, NIT1, NKAPD1, NKTR, NME6, NOA1, NOL4L, NOL9, NOM1, NONO, NOP16, NOP56, NOP58, NOX1, NOXA1, NPDC1, NPIPB5, NPM1, NQO1, NR1H2, NRARP, NRAS, NRBP1, NSD2, NSD3, NSF, NSUN6, NT5C3A, NT5DC1, NT5E, NTAN1, NTMT1, NUB1, NUBPL, NUDT12, NUDT19, NUDT2, NUDT21, NUDT5, NUDT9, NUFIP2, NUP153, NUP155, NUP214, NUP37, NUP62, NUP98, NXF1, NXPE4, NXT1, OAF, OARD1, OAT, ODR4, OFD1, OGT, OLA1, ORMDL2, OS9, OSBPL7, OSER1, OST4, OSTC, OSTF1, OTUD4, OTUD5, OTULIN, OTULINL, OXLD1, OXSM, OXSR1, P2RY1, PABPC4, PABPN1, PACS2, PADI2, PAFAH1B2, PAIP1, PALS1, PANK1, PAPSS2, PAQR5, PARD3, PARK7, PARL, PARP14, PARP3, PARP9, PAXBP1, PAXX, PBX1, PBXIP1, PCBD1, PCF11, PCGF3, PCGF5, PCID2, PCK1, PCLO, PCMT1, PCNX4, PCSK5, PCYT1A, PDCD11, PDCD4, PDCD6, PDCL3, PDE4DIP, PDE5A, PDHA1, PDHB, PDIA6, PDIK1L, PDS5B, PDSS1, PDSS2, PDZD11, PEAK1, PEBP1, PEPD, PEX10, PEX16, PEX2, PFKL, PFN1, PGAM1, PGAM5, PGAP2, PGAP4, PGCKA1, PGD, PGK1, PGM1, PGM2, PGM2L1, PGRMC1, PGRMC2, PHB2, PHF14, PHF5A, PHF6, PHLDB1, PHLPP2, PHYKPL, PIEZO1, PIGF, PIGP, PIGX, PIGZ, PIK3C2A, PIK3CB, PIK3R1, PILRB, PIP4P1, PISD, PKD1, PKIB, PKP4, PLA2G10, PLA2G12A, PLAGL1, PLAGL2, PLBD1, PLCB4, PLCG2, PLEC, PLEK2, PLEKHA3, PLEKHB2, PLEKHF2, PLEKHH1, PLEKHM1, PLEKHM2, PLIN3, PLK2, PLK3, PLOD3, PLPBP, PLPP1, PLPP2, PLRG1, PLXNB1, PLXNB2, PMAIP1, PMEPA1, PNISR, PNKP, PNN, PNPLA2, PNPLA4, PNPLA8, POGK, POGLUT3, POLD4, POLE3, POLK, POLR2A, POLR2K, POLR3E, POLR3GL, POLR3K, POLRMT, PON2, POP4, POR, PPA1, PPA2, PPAN, PPARG, PPCDC, PPCS, PPIA, PPIC, PPIH, PPIL4, PPME1, PPP1CA, PPP1CC, PPP1R10, PPP1R12B, PPP1R13B, PPP1R14D, PPP1R15A, PPP1R2, PPP1R35, PPP2R2A, PPP2R2D, PPP2R5E, PPP3CB, PPP4R3A, PPP6C, PPP6R1, PPP6R2, PPRC1, PPTC7, PRADC1, PRAP1, PRDM2, PRDX3, PRDX6, PRELID1, PREP, PRKACB, PRKAG2, PRKCA, PRKCI, PRKCZ, PRKD2, PRKX, PRLR, PRMT7, PROSER1, PRP4K, PRR15, PRR15L, PRR7, PRRC1, PRRC2A, PRRC2B, PRRC2C, PRXL2A, PSD3, PSEN1, PSMA1, PSMA2, PSMA5, PSMA7, PSMB1, PSMB10, PSMB2, PSMB3, PSMB4, PSMB5, PSMB6, PSMC2, PSMD12, PSMD2, PSMD6, PSMD7, PSMF1, PTAR1, PTER, PTGDR, PTGER4, PTGFRN, PTGR1, PTPMT1, PTPN23, PTPRH, PTPRK, PTRH2, PUDP, PUS7L, PWP1, PXMP2, PYCARD, PYCR2, PYGO2, PYURF, QDPR, R3HCC1, R3HCC1L, R3HDM4, RAB14, RAB25, RAB27B, RAB28, RAB32, RAB3GAP1, RAB5C, RAB5IF, RAB8A, RAB9A, RABEP1, RABEP2, RABGAP1, RABGGTA, RABIF, RABL6, RAC1, RACK1, RAD9A, RALA, RALGAPA1, RALGDS, RAN, RANBP2, RAP1A, RAPGEF2, RARS1, RARS2, RASA1, RASD1, RASEF, RASSF4, RASSF7, RBBP6, RBCK1, RBFA, RBFOX2, RBIS, RBM10, RBM15B, RBM3, RBM33, RBM39, RBM5, RBM6, RBM7, RC3H1, RCAN1, RCE1, RCOR1, RDH10, RDH14, RERE, RETREG1, REXO1, REXO4, RFC1, RFK, RGMB, RGP1, RHBDL2, RHOT2, RHPN2, RIDA, RIF1, RIOK1, RIOX2, RLIM, RMND5A, RMP24, RNASE1, RNASEH2C, RND3, RNF103, RNF11, RNF111, RNF115, RNF128, RNF13, RNF130, RNF135, RNF138, RNF139, RNF141, RNF168, RNF19A, RNF19B, RNF2, RNF213, RNF4, RNF40, RNF43, RNF7, RNMT, RNPC3, RNPS1, ROGDI, RPF1, RPIA, RPP25L, RPRD1A, RRAGC, RRBP1, RRP1, RRP12, RRP7A, RSBN1L, RSRP1, RSU1, RTCB, RTL8A, RTL8C, RTN4, RTRAF, RUFY1, RUNX1, RUSC1, RXRA, RYBP, S100A10, S100A16, SACK1H, SAMD13, SAMD4B, SAMM50, SART1, SAT1, SATB1, SCAF8, SCAMP4, SCARB2, SCCPDH, SCNN1A, SCOC, SCP2, SDAD1, SDCBP2, SDF2L1, SDHA, SDHAF3, SDHB, SDHC, SDHD, SEC11A, SEC22B, SEC23A, SEC24B, SEC61B, SECISBP2L, SEL1L3, SELENOF, SELENOI, SELENOT, SELENOW, SEM1, SEMA3B, SEMA4G, SENP2, SEPTIN11, SEPTIN7, SERINC1, SERINC3, SERPINB1, SERPINH1, SETD9, SETX, SF1, SF3B6, SFSWAP, SGK1, SGK2, SH2B1, SH3BGRL, SH3BGRL2, SH3BP1, SH3GLB1, SH3GLB2, SH3KBP1, SH3PXD2A, SH3YL1, SHKBP1, SHROOM1, SI, SIAE, SIAH2, SIGIRR, SIK3, SINHCAF, SIPA1L3, SIRAL2, SIRT1, SIRT5, SIRT7, SKAP2, SLC17A5, SLC20A2, SLC25A11, SLC25A20, SLC25A23, SLC25A26, SLC25A3, SLC25A33, SLC25A37, SLC25A4, SLC25A43, SLC25A44, SLC25A5, SLC26A2, SLC26A6, SLC27A2, SLC2A1, SLC31A1, SLC35B2, SLC35B3, SLC35C1, SLC35D2, SLC35E1, SLC35E3, SLC37A3, SLC38A2, SLC39A10, SLC39A14, SLC39A8, SLC3A2, SLC44A1, SLC44A3, SLC4A2, SLC5A3, SLC67A2, SLC75A1, SLC7A8, SLC8B1, SLC9A1, SLC9A2, SLF2, SLK, SMAD1, SMAD2, SMAGP, SMARCD1, SMC1A, SMCO4, SMG1, SMG6, SMIM14, SMIM19, SMIM30, SMIM32, SMIM8, SMPD4, SMUG1, SNAPIN, SNRNP70, SNRPC, SNRPD3, SNU13, SNW1, SNX12, SNX14, SNX2, SNX3, SNX30, SNX6, SNX7, SOCS1, SOCS3, SOCS7, SORBS2, SORBS3, SORL1, SOX4, SPAST, SPATA20, SPCS1, SPCS2, SPECC1, SPG11, SPG21, SPHK2, SPINT2, SPON1, SPOP, SPPL2A, SPPL2B, SPPL3, SPR, SPRYD4, SPRYD7, SPTAN1, SPTLC2, SPTSSA, SQOR, SRD5A1, SRD5A3, SREBF2, SRI, SRP19, SRPRB, SRRM2, SRSF1, SRSF7, SRSF8, SS18L2, SSBP3, SSBP4, SSH1, SSH2, SSR1, STAM2, STARD3NL, STARD5, STAT2, STAT3, STAT6, STAU1, STEAP1, STK17A, STK25, STK40, STMN1, STMP1, STRAP, STX7, STXBP3, SUCLA2, SUCLG1, SUCLG2, SUCO, SUDS3, SUGP2, SULT1B1, SUMO1, SUMO2, SUPT4H1, SURF1, SURF2, SWAP70, SYMPK, SYNJ2BP, SYPL1, SYT13, TACC1, TACO1, TADA3, TAF12, TAF1D, TAOK2, TASOR2, TBC1D17, TBC1D22A, TBC1D4, TBC1D8B, TBCC, TBL1XR1, TBL2, TBL3, TBX3, TCAF1, TCAIM, TCEA3, TCEAL1, TCEAL4, TCEAL8, TCERG1, TCF25, TCIM, TDP2, TDRD3, TERF1, TERF2IP, TES, TET2, TET3, TEX2, TEX264, TFAM, TFF3, THAP11, THG1L, THOC1, THOC7, THUMPD1, THUMPD3, TIA1, TIAL1, TIMCC, TIMM17A, TIMM17B, TIMM22, TIMM44, TIMMDC1, TIPARP, TIPRL, TKFC, TLE3, TLE4, TLK2, TM2D1, TM2D2, TM7SF2, TM7SF3, TM9SF2, TM9SF3, TMC4, TMC5, TMCO1, TMED2, TMED4, TMED7, TMEM101, TMEM106B, TMEM106C, TMEM107, TMEM123, TMEM126A, TMEM126B, TMEM138, TMEM141, TMEM144, TMEM14A, TMEM14B, TMEM165, TMEM167A, TMEM170A, TMEM171, TMEM176A, TMEM179B, TMEM18, TMEM181, TMEM184A, TMEM214, TMEM216, TMEM218, TMEM223, TMEM230, TMEM238L, TMEM243, TMEM248, TMEM254, TMEM256, TMEM259, TMEM37, TMEM38B, TMEM45B, TMEM50A, TMEM54, TMEM59, TMEM63A, TMEM69, TMEM70, TMEM80, TMEM87B, TMEM97, TMEM98, TMEM9B, TMPO, TMT1B, TMX1, TMX2, TMX3, TMX4, TNFAIP3, TNFRSF12A, TNFSF10, TNIP1, TNPO2, TNRC18, TNRC6B, TOMM20, TOMM70, TOPORS, TOR3A, TOX3, TP53BP1, TP53I13, TPMT, TPP2, TPRG1L, TPRN, TPT1, TRA2A, TRA2B, TRABD, TRAFD1, TRAK2, TRAM1, TRAPPC14, TRIAP1, TRIM28, TRIM33, TRIM36, TRIM44, TRIM56, TRIM8, TRIO, TRIP11, TRIP12, TRIP6, TRMT11, TRMT6, TRNT1, TRPM4, TRPT1, TSC1, TSFM, TSG101, TSNAX, TSPAN13, TSPAN15, TSPAN6, TSPAN7, TSPAN8, TSPO, TST, TUBA1B, TULP4, TUT7, TXN, TXN2, TXNDC15, TXNDC9, TXNL1, TXNL4A, TXNL4B, TXNRD1, TYMP, TYSND1, TYW1, UBA3, UBA7, UBAC1, UBAC2, UBALD1, UBAP1, UBE2D2, UBE2D3, UBE2D4, UBE2E3, UBE2F, UBE2H, UBE2J1, UBE2N, UBE2Q1, UBE2Q2, UBE2R2, UBE2W, UBE3B, UBIAD1, UBR5, UBTD2, UCHL5, UFM1, UFSP2, UGT2A3, UGT2B17, UMAD1, UNC13B, UNC50, UNC5B, UPF2, UPF3B, UPP1, UQCR10, UQCR11, UQCRB, UQCRC2, UQCRFS1, UQCRH, UROS, USF2, USF3, USP14, USP15, USP24, USP36, USP4, USP47, USP53, UTP4, UTRN, UVSSA, VAMP7, VAMP8, VAPA, VARS1, VBP1, VDAC1, VDAC2, VDAC3, VDR, VEGFA, VEZT, VGLL4, VIRMA, VKORC1, VMA12, VMA21, VOPP1, VPS13A, VPS16, VPS25, VPS26A, VPS29, VPS4A, VPS4B, VPS53, VSIR, WARS2, WASHC3, WBP1L, WBP2, WBP4, WDR12, WDR20, WDR26, WDR3, WDR46, WDR5, WDR6, WDR70, WDR73, WDR74, WDR77, WDR82, WFDC2, WIPF2, WNK1, WNK2, WRNIP1, WSB2, WWP1, XAB2, XK, XPNPEP1, XPO7, XRCC5, XTBD1, YBX1, YBX2, YEATS4, YIF1A, YIPF5, YIPF6, YLPM1, YME1L1, YRDC, YTHDC2, YTHDF2, YWHAB, YWHAG, ZBTB20, ZBTB21, ZBTB38, ZC3H12A, ZC3H14, ZC3H8, ZCCHC8, ZCRB1, ZDHHC12, ZDHHC2, ZDHHC20, ZDHHC23, ZDHHC4, ZDHHC5, ZFAND1, ZFAND2B, ZFC3H1, ZFPL1, ZFTRAF1, ZFYVE27, ZHX1, ZMYM2, ZMYM5, ZMYND8, ZNF106, ZNF124, ZNF138, ZNF195, ZNF217, ZNF24, ZNF276, ZNF292, ZNF322, ZNF397, ZNF440, ZNF451, ZNF518A, ZNF581, ZNF587, ZNF598, ZNF639, ZNF672, ZNF688, ZNF827, ZNF830, ZNHIT3, ZNHIT6, ZNRF1, ZRANB2, ZSWIM6

Column: 43856_2026_1591_MOESM8_ESM.xlsx-Data_for_Supplementary_Figure_7-Unnamed_9; 43856_2026_1591_MOESM8_ESM.xlsx-Data_for_Supplementary_Figure_7-Unnamed_9
Genes (172): AHNAK, ALDOA, ALG13, AMD1, ANKRD37, AREG, ARF4, ARID1B, ARIH1, ARL4A, ARL5A, ARL5B, ARPC1B, ARPC5, ATP5F1A, ATP5F1B, ATP5F1C, ATP5F1D, ATP5F1E, ATP5IF1, ATP5MC1, ATP5MC2, ATP5MC3, ATP5ME, ATP5MF, ATP5MG, ATP5MJ, ATP5MK, ATP5PB, ATP5PF, ATP5PO, BCAS2, BCL2A1, BRD2, BTG2, CALM3, CD69, CD83, CDKN1A, CHMP1B, CHORDC1, CIAO2B, CKS2, COPS9, CREM, DDIT3, DDIT4, DDT, DDX3X, DDX3Y, DEDD2, DNAJA1, DNAJB1, DNAJB6, DUSP1, DUSP2, EGR1, EIF4A3, EIF5, ELOB, FAM133B, FAM53C, FOS, FOSB, GADD45B, GAPDH, GPX1, GTF2B, H1-2, H1-3, H1-4, H3-3B, HES1, HMGB2, HSP90AA1, HSP90AB1, HSPA1A, HSPA1B, HSPA8, HSPD1, HSPE1, HSPH1, IER2, IER5, IFRD1, INTS6, IRF1, ISG20, JCHAIN, JOSD1, JPT1, JUN, JUNB, JUND, KDM6B, KLF2, KLF6, LBR, LMNA, LSM10, MARCKS, MCL1, MIDEAS, MIDN, MRPL18, MRPL51, MYADM, MYLIP, MZB1, NABP1, NAMPT, NBEAL1, NFKBIA, NFKBID, NOP53, NR4A1, NR4A2, NR4A3, NSD3, OGA, OSER1, PARP1, PKM, PMAIP1, POLR1F, POLR2J3, PPP1R10, PPP1R15A, PPP1R15B, PRMT9, RAB21, RACK1, REL, RFTN1, RGS2, RHOB, RIPOR2, RPS17, RTRAF, SBDS, SELENOF, SELENOH, SELENOK, SELENOT, SERPINB9, SERTAD1, SOCS3, SP110, SQSTM1, TAMALIN, TCL1A, TENT5C, TKT, TNFAIP3, TRIR, TUBA1A, TUBB, TUBB4B, TUT4, UBB, UBC, UBE2S, USP36, VPS37B, WDR83OS, YME1L1, YPEL5, ZBTB10, ZBTB20, ZFAND5, ZFP36, ZNF331
